Paper: PMC12374356
Source: Rummagene, which extracts columns of genes from supplementary tables. Genes are given as human symbols even where the study used another organism, and not in the table's order.

Column: 40246_2025_Article_802.nxml-Table_1-Gene_Name
Genes (21): ATP5PD, DCAF11, ATF6, ALKBH7, CBX6, RAB3D, RXRA, ARHGEF17, CPPED1, MRPL28, RAB11FIP4, POLR3H, ZNF329, SHANK3, MMAA, RAMACL, PPP1R37, ABHD17A, ZNHIT2, AP5Z1, ZNRD2

Column: 40246_2025_802_MOESM1_ESM.docx-0-Gene_Name
Genes (10): MRPL28, ZNF329, PPP1R37, ATF6, POLR3H, CPPED1, ZNHIT2, SHANK3, RAMACL, RAB3D
